Paper: PMC4630254
Gene lists read by software from the paper's tables and supplementary files (Rummagene). Names were converted to human gene symbols, whatever the organism studied; row order is not kept.

Column: 432_2015_Article_1989.nxml--RTKs
Caption: Figure **2**  Immunohistochemical staining score due to histological typec-KitEGFRIGF1RKDRERBB2FGFR1c-MetALKRETROS1
Genes (9): ROS1, ERBB2, IGF1R, MET, FGFR1, RET, KDR, EGFR, ALK
